Gene lists read by software from the paper's tables and supplementary files (Rummagene). Names were converted to human gene symbols, whatever the organism studied; row order is not kept.

Genes (6): CCR2, CD14, CRP, IL1RN, IL6, TLR2
Column: 402_2010_Article_1171.nxml--Gene
Caption: in a 25 μl reaction mixture containing 5 μl genomic DNA solution, 2.5 μl **1**  Primers and parameters for PCR sequencingCRPCCR2CD14TGF-βTLR2TLR4 (1)TLR4 (2)IL-6IL-1ra16S RNA

Paper: PMC3034037
